Gene lists read by software from the paper's tables and supplementary files (Rummagene). Names were converted to human gene symbols, whatever the organism studied; row order is not kept.

Genes (30): ADIPOR2, ATAD1, CASP8, CCDC141, CDC27, CDKAL1, CFH, COL16A1, DEF6, FANCM, GOLGA7B, LCE2A, LRRC36, MICALL2, MINK1, MYH6, OR4N5, OR7D4, PCDH20, PNLIPRP2, PRDM15, SMC3, SNX19, SYT14, TAS2R43, TMEM37, TNN, ZNF518A, ZNF559, ZNF571
Column: pgen.1000832.s005.xls-Sheet1-Gene
Caption: insertions (3/3), deletions (4/4), translocations (3/3) and microdeletions (1/1) were validated in this manner (**Table S1**)  PCR and dideoxy sequencing validation. A list of the variants that were validated by PCR and dideoxy sequencing including primers used, varient location, and validation status.(0.03 MB XLS)  Click here for additional data file

Genes (278): ABCA13, ABCB1, ACHE, ACTN2, ACTN3, ADAM8, ADGRG4, AGL, AGXT2, AK5, ALDH3B1, ALPK2, ANKMY1, ANKRD36B, AOAH, AP3B2, ARHGEF26, ATG9B, ATRNL1, ATXN2L, AVPI1, C5AR1, CAPN2, CARD8, CASP12, CCDC198, CCDC32, CCDC33, CCDC66, CD200R1L, CD207, CDCA7L, CDRT4, CEACAM20, CEACAM21, CFAP46, CFAP65, CFAP74, CHMP4A, CIMIP2A, CLDN5, CLTCL1, CNDP1, CNTNAP4, CNTROB, COL17A1, COL20A1, COL26A1, CPNE1, CREB3L1, CREB3L2, CRMP1, CTBP2, CTNNA3, CWC15, CYFIP2, CYP4F8, DCAF7, DCHS2, DEFB126, DENND3, DGLUCY, DIP2A, DIXDC1, DNAH14, DNAJC28, DOCK2, DOCK5, DRC4, DSC3, DSP, EFHC2, EFHD1, EIF4A1, EPCAM, EPCIP, EPS8L3, ERICH3, ETV1, EVC, EXOC6B, EYS, FAM13C, FAM222B, FKBP3, FLI1, FRG1, FXR2, GABRR3, GBA3, GCKR, GCOM1, GDPD2, GDPD4, GOT1L1, GPATCH4, GPBAR1, GPHB5, GPR50, GREB1, GRIA3, GSDMB, GUCA1A, GUCA1C, HADHB, HEATR4, HFM1, HSD17B13, HSH2D, IFI35, IFIT3, IRGQ, ITSN1, KCNJ16, KIZ, KLHDC8A, KLK5, KLRF1, KRABD3, KRTAP19-6, LIN37, LMO7, LOXHD1, LRRC17, LRRTM3, LSS, LTBP4, LTF, LYLDT1, MACF1, MAD2L2, MAML3, MAP3K1, MAP3K14, MDP1, METTL8, MIA3, MMP12, MMP8, MOB3C, MRE11, MS4A14, MS4A7, MTCL1, MTSS1, MYOM3, MYORG, NAALADL2, NIBAN1, NIBAN3, NLRC3, NLRP8, NOP16, NPDC1, NPHP4, NPRL3, NR1H2, NR2E3, NUCB2, ODF2, OGFR, OLFM1, OR13C2, OR13C5, OR1S1, OR2A14, OR2T11, OR2T35, OR2T4, OR4X1, OR51I2, OR6C1, OR7C2, OR8G1, OVCH2, OXA1L, PABPC1, PADI6, PAX4, PAX8, PCDHB9, PCLO, PIGN, PIK3R6, PKD1L2, PKD1L3, PKLR, PLAC8, PLCD3, PNLIPRP2, PPAN, PPAN-P2RY11, PRRC2C, PRSS48, PSORS1C1, PTCHD3, PTEN, R3HCC1, REC8, RPS6KC1, RTTN, SARM1, SCAMP1, SDF4, SEBOX, SENP3, SERPINB3, SH3BGR, SLC22A10, SLC24A1, SLC35F2, SLC37A2, SLC37A4, SLC46A1, SLC4A2, SLC5A9, SLC7A11, SMAD5, SON, SPON1, SQLE, SRD5A2, SRSF8, STAU2, STEAP2, STYXL1, SYNM, SYT14, TAAR9, TAB3, TAFA4, TAS2R43, TEX26, TGOLN2, THAP9, TIGD6, TLE2, TLR8, TMEM216, TMEM37, TMIE, TOR1AIP1, TRA, TRIM5, TRPM1, TSGA10IP, TSPAN32, TTN, UBXN8, UNC93B1, URGCP, USP28, VDR, VEGFC, VN1R5, VPS11, VPS13B, VWA3B, WASF2, WASHC3, WDR37, WDR46, XKR5, XPC, YTHDF3, ZBTB33, ZNF117, ZNF2, ZNF274, ZNF283, ZNF480, ZNF518A, ZNF559, ZNF595, ZNF626, ZNF761, ZNF804A, ZSCAN9
Column: pgen.1000832.s007.xls-Genes_KO_by_SNVs_Indels-Genes_Predicted_to_be_Affected_by_Knockout_Mutations
Caption: genes are predicted to have loss-of-function, homozygous mutations as a consequence of small variants (**Table S3**)  Genes knocked out by SNVs/Indels. List of all genes predicted to be knocked out by SNVs and Indels in U87MG.(0.20 MB XLS)  Click here for additional data file

Genes (16): ABCA13, ALDH1A3, ANXA8, CDKN2A, CDKN2C, CNTFR, DSP, ELAVL2, FLI1, IFNA21, KCNJ16, LRRC4C, LTF, MTAP, PTEN, TMBIM4
Column: pgen.1000832.s009.xls-TCGA_knockouts-Unnamed_0
Caption: nominally enriched and associated with the mutated gene with a p-value < = 0.01 (**Table S5**)  Annotation of mutated genes. Lists of genes predicted to be mutated in U87MG annotated by various cancer-related gene databases.(0.17 MB XLS)  Click here for additional data file

Genes (58): ADAM8, ATAD1, ATRNL1, AVPI1, C1QTNF12, CCDC198, CCDC32, CFAP46, CFAP74, CHMP4A, CLDN5, CLTCL1, COL17A1, CTBP2, CTNNA3, DGLUCY, FAM13C, FANCM, FKBP3, GCOM1, GOLGA7B, GPHB5, GRID1, HEATR4, IFIT3, JAKMIP3, LMO7, LRRTM3, LZIC, MDP1, MICAL3, MOB3B, MRPL18, MYH6, MYORG, NPHP4, NUTM2D, OR4N5, OXA1L, PCDH20, PNLIPRP2, PTCHD3, PTEN, REC8, SDF4, SEC14L3, SMC3, SPATA7, SYNE2, SYNGR1, TAAR9, TAFA5, TEX26, TRA, TRPM1, WDR37, ZFYVE26, ZNF518A
Column: pgen.1000832.s009.xls-GISTIC_knockouts-Gene_Symbol

Paper: PMC2813426
